Paper: PMC10512081
Source: Rummagene, which extracts columns of genes from supplementary tables. Genes are given as human symbols even where the study used another organism, and not in the table's order.

Column: Table_1.xlsx-Sheet1-Gene_Symbol
Caption: Click here for additional data file
Genes (736): CCT8, H2BC9, ITGAM, MMP3, ANK1, RPN1, HNRNPR, HPR, F12, FTH1, DDX5, KRT1, PGLYRP2, C1S, HSPA5, ORM1, EPB42, AEBP1, DPT, OSTF1, CTSG, SLC2A3, HNRNPU, CD59, APOD, CLTCL1, EIF5A2, TCP1, HLA-A, SAA4, COX6B1, EZR, COL15A1, HBM, VTN, ANPEP, PLEC, MYO1C, ARPC5, NCF2, TNC, UGDH, IGLL5, HSPA1L, PYGM, CD14, H2BC13, FLNA, H1-1, YWHAB, ANXA6, CAPZB, ALAD, LTBP1, LMNA, EEF1G, PGLYRP1, GDI2, KNG1, GNB1, THBS3, TGM2, MYH13, ITGA5, FERMT3, TLN1, HSPG2, APOL1, PF4V1, ORM2, TMPO, AMBP, ADH1A, MYH7B, GMPR, COMP, FLNB, HNRNPK, PYGL, CLU, MATN2, CHCHD2, APOA4, SRPX2, COL14A1, RPS3, RAN, ANGPTL7, TTN, USP14, CAPN1, TMSB4X, CCT6A, ARG1, ENO3, MMP2, PRDX3, ERP44, SELENBP1, H2AC21, DES, CLEC3B, H2BC17, APEX1, COL6A3, CLTC, MPO, SEC61A1, TGFBI, TNRC6A, GYG1, PDLIM1, ITGB1, TUBB6, RPL5, DDT, CHD8, SERPIND1, H2BC11, COL6A1, RPS10, PGD, H2BC15, ATP5F1B, HBB, ACTA1, HSPA9, GLUL, EIF5A, PRDX1, TMT1A, CKB, SIRT3, PFAS, PGLS, RAB7A, FHL1, GPX3, ANXA5, LDHA, MYO7A, ADPGK, CFD, TNNC1, PSMB1, FGB, RAB10, GNA12, RPL7, NBEAL2, ARPC3, H2AZ1, MYH9, LRG1, CTSB, BGN, THBS2, STIP1, GSTO1, GAPDH, MANF, PLIN4, RPS5, STOML3, SERPINA6, C8B, YWHAQ, C4BPA, CCT5, GDI1, HAPLN1, HDGF, PRTN3, LDHAL6A, HTRA1, NGEF, C1RL, NLRX1, CRYAB, GUK1, PPP1CB, IWS1, EIF4A1, PGAM4, MYH10, PLG, XRCC5, HRG, MYL3, VCL, FN1, MPP1, PGK2, CAMP, CDH13, C1QB, IGL, CDC42, CYC1, PRPS2, CFHR1, UQCRC1, BLVRB, RAP1A, FLOT1, CFHR5, GFUS, ARF4, SPON1, H2AX, ALDH9A1, RPL27A, PCYOX1, COL1A2, ANGPTL1, TPM3, CPB2, FBLN1, ITIH2, LPA, PKLR, LAMC1, IL17D, ITGB3, TUBA1A, AZU1, GAPDHS, LTBP2, HSPD1, HSP90B1, C1QBP, MMP10, YWHAE, DPYSL2, RPLP0, APOB, NPM1, DDI2, EIF1, CCT4, CAPZA1, MYL2, FKBP1A, NID2, CRMP1, ABI3BP, CST7, SERBP1, RAC1, C1QC, PNP, DDX17, KANK2, ILK, COL12A1, S100A9, TKT, NUCLEOLIN, MYH1, PCOLCE, FGG, RTN4, CP, GLOD4, CTCFL, RIMKLB, TUBB2B, SERPINH1, LTA4H, VCP, AHNAK, CAPNS1, CD9, ITGA2B, LUM, HP, SLC2A1, GNA13, THBS1, PF4, RAB18, AK1, H1-3, CLIC4, PYGB, MYH3, SNCA, PSMD7, HBG1, ACTA2, PGK1, SERPING1, PLS1, FLNC, F13A1, C8A, MYL4, YWHAH, PAK3, CCT7, XPO1, HNRNPH1, LGALS1, ALDOC, SLC2A14, AFM, F13B, FBN2, ANP32A, A2M, CKAP4, IFI30, RPS4X, LDHC, TPI1, THBS4, GCGR, HBG2, CYBB, PPP2R1A, ANP32B, PRDX6, EEF1A1, SOD1, ECHS1, RBP4, FGA, ANXA3, SSC5D, PADI2, CAST, RPLP1, GSN, NEFL, VASP, PPP2R1B, PRELP, VAT1, MFAP2, AZGP1, C9, UQCRH, SPAG5, YWHAZ, FBN1, COL2A1, SYNE1, PSMD9, EPB41L3, EIF2S3, NAP1L1, ARHGDIB, ALDH1A3, PGAM2, ACTR2, B2M, MNDA, CFB, PSMD14, EPB41, RPL12, RAC3, HNRNPA2B1, HNRNPL, PZP, C3, MMP9, CANX, PEPD, PFN1, APOH, SYNCRIP, SERPINF1, CILP2, H2AZ2, CFHR4, ULK3, H2BC1, TUBB3, LYZ, CUTA, HAPLN3, STOM, HBQ1, HLA-B, SLC25A4, NT5E, LOX, MYO1F, IGFBP3, UBE2L3, TF, PROS1, HINT1, FABP5, EPX, DNAH9, APOC1, HLA-C, PADI4, ALDH1B1, DBNL, MXRA5, PAK2, NME1, GNB2, VWF, PSAP, IQGAP1, S100A11, HAGH, HMGB2, C5, TTR, HSPB1, CFL2, MAP1LC3C, SPTB, PSMC2, PDIA3, CAT, TUBB2A, EIF5AL1, RSU1, NEFH, H2BC3, PKM, SERPINA3, ST13, TUBB4B, ALDOA, RABL6, TRAP1, ARPC2, CCS, FABP4, HTT, ENO2, CSMD2, DDTL, GCLC, F9, MYL11, GSTP1, LAMB2, HPX, F2, RNASE3, PAICS, PITHD1, LDHB, CCDC17, SH3BGRL3, S100A8, ANXA1, TUBA3E, APCS, GYPC, TALDO1, CCT2, ERCC1, LTF, LCP1, S100A6, ITGB2, HNRNPD, PLEK, HBZ, RPLP2, ACTBL2, CFHR2, ALDH1A1, ECM1, RAC2, EIF6, LCN2, APOC2, SAR1A, RPS3A, TPP2, HNRNPC, ARF3, RPSA, HSPA2, CAPG, MYH4, PRDX2, EEF1A2, H2AC25, ITIH3, RETN, LMAN1, ACTR1B, SERPINF2, CD44, ACTG2, TIMP1, TUBB4A, C1QA, BPGM, SERPINC1, FTL, SPTA1, APOA1, MCTP2, H1-4, THY1, H2AC6, ENO1, PSMD1, PARK7, H1-2, ACTN4, UBA1, RPS12, MYL1, MDH2, GP9, H2BC26, ADH1C, ENDOD1, DCN, HSP90AB1, SSB, SFN, G6PD, MYH7, ESD, HSP90AA1, FBLN2, KLKB1, CACNA2D3, ANXA11, CORO1A, PON1, CD81, APBB3, MYL12A, ITIH1, GPI, SERPINA4, ACTN2, S100A12, SLC25A6, GLUD1, HABP2, RAB35, ALDH1A2, CILP, PRDX4, H1-6, ANG, H2AC1, HNRNPM, PRPH, PSMA5, ARPC1B, C1R, RPS19, H2BC21, HMGB1, COL3A1, C8G, ANXA7, ACTN3, ATP5F1A, FMOD, IDH2, CFL1, H2BC12, MYH14, H2AC12, GOT2, APOM, MYL9, KIF5B, VCAN, HBD, RHAG, CAND1, MFAP4, DSTN, INA, SPARC, ASPN, ANXA2, SERPINA1, SERPINB1, TUBB8, PGM2, PTGES3, PPIA, TPM1, RHOC, CAPN2, ELANE, SPTBN1, FNDC1, CRTAC1, H2AC20, CKMT2, ACAT1, RPS2, ATP6V1A, ABCE1, MYH2, ANGPTL2, ALDOB, MYH6, POSTN, RPL30, MSN, CFI, PSME2, MDH1, CASQ1, TPM2, MYO1G, CA2, LGALS3, YWHAG, SLC25A5, GCA, FSCN1, SET, RPS18, PLS3, TAGLN, HSPA8, PSMB4, MYH8, ALDH2, H2AJ, SLC4A1, TPT1, MYH11, ARHGAP1, CFHR3, HPRT1, H2BC18, H2BC5, CNN2, EHD2, PAK1, ITIH4, GYPA, RAP1B, ADH1B, S100A4, RHOA, HK3, CPN2, VIM, H1-5, BANF1, TPD52L2, ACTC1, TNMD, ACTR1A, GRHPR, TPM4, EEF2, PSMA3, DEFA3, SOD3, APOE, A1BG, TUBB, GNB4, CFP, DCUN1D1, PDCD6IP, ACTN1, MTCL3, MYL6B, ARF5, WDR1, GPX1, EFEMP1, NEFM, P4HB, GNAI2, AOC3, SLC4A3, F11, AGT, CA1, TWF2, TAGLN2, CLIC1, PCMT1, MIF, OGN, RNH1, COL1A1, NAPA, COL6A2, UROD, GSTT1, CAP1, DPYSL3, HSPA6, ANXA4, MAPRE1, MYOC, C7, NEDD8, RPL18, KIF5A, APEH, LAP3, PCBP4, RHOB, BPI, MYL6, ARF1, PEBP1, ANKRD20A1, CALR, C6, APOC3, TUBA4A, CD5L, KIF5C, H2AC7, APOA2, COL4A1, H2BC14, CFH, TXN, PPBP, RDX, BLVRA, COL7A1, AHCY, PRPS1

Column: Table_1.xlsx-Sheet1-Gene_Symbol_1
Caption: Click here for additional data file
Genes (735): IQGAP1, PRPS1, MMP9, PRTN3, PGD, HP, KNG1, AK1, COL6A3, BPGM, LUM, ANK1, IWS1, PAK1, PSMD1, ACTR1A, CKB, HMGB1, TNNC1, CAPNS1, RETN, CA2, S100A4, XRCC5, FTH1, SSB, AEBP1, PRDX3, PSMC2, LDHC, ALDH9A1, MATN2, CAPZB, COL15A1, TPM2, GSTP1, RHAG, ALDH1A1, IDH2, MYO1C, S100A6, KLKB1, TALDO1, CORO1A, ACTN3, ACTN2, ACTG2, H2AZ2, UBE2L3, GNB4, H1-6, HNRNPH1, CD14, SLC2A1, MYH2, TPM4, ANKRD20A1, APOA2, PSMD9, IGL, ATP6V1A, ECHS1, EEF1A1, RPLP0, FSCN1, RPLP2, PROS1, ANGPTL2, PF4V1, EFEMP1, SPTA1, CALR, FABP4, GSTT1, HLA-C, SERPINH1, PYGL, ARF3, HPX, HBD, AFM, LTA4H, COL1A1, APOB, PLEC, STIP1, ITIH3, CDC42, RAP1B, H2BC5, RPL7, CFH, SPON1, LAP3, GAPDH, TRAP1, VASP, GLOD4, PNP, ENO3, DNAH9, H2AC20, RAB10, TNRC6A, HSPA6, ANXA3, HSPA2, C1S, FLNB, ITGB3, VCP, H2BC12, C3, PRDX6, C4BPA, BPI, MYL4, DDX17, INA, C1QA, ABI3BP, H2AC6, HNRNPU, COL3A1, PGAM4, TMT1A, S100A9, XPO1, GCA, ANXA7, CILP, H2BC14, CFI, EPB41L3, FBN1, H2BC13, ANXA6, MYL11, MMP10, PZP, ENO1, DDI2, ADH1C, PAICS, CSMD2, EIF2S3, ST13, GNB1, GLUL, WDR1, GCLC, HSP90AB1, F9, CCT2, NID2, NEFH, ARF5, MXRA5, RAB18, GUK1, H1-4, PEBP1, PRDX2, SELENBP1, YWHAQ, NLRX1, HSPG2, CFB, PPP1CB, CYBB, HSPA9, DCN, MYL9, TUBB2B, EZR, LAMC1, CCT8, CLU, PSMA5, UBA1, TIMP1, HAPLN1, C5, RBP4, VAT1, CAPN1, ADH1A, LTF, PTGES3, RPL18, C1QBP, APEX1, A1BG, DCUN1D1, TGM2, TUBA3E, FGG, ORM1, NT5E, C1RL, HSPB1, PDIA3, SLC25A6, CD59, PSMA3, HSP90B1, RAN, TUBB8, ARHGAP1, HNRNPD, HK3, HSPD1, YWHAB, EIF5AL1, ILK, MTCL3, PGK2, CKAP4, PON1, S100A11, KIF5A, C6, HRG, HTRA1, ELANE, COMP, HBG1, OGN, MYOC, CCT5, HSPA8, S100A12, STOM, PSAP, HNRNPC, CYC1, SLC25A5, LPA, PRPS2, MIF, MYL3, RPL12, COL14A1, C8B, YWHAH, EEF1G, ACAT1, ACTN1, CD81, SAR1A, CAPN2, CTSG, HNRNPL, PGAM2, RAC2, CCT4, MFAP4, C1QB, H2BC9, H2AC25, RPS3, SYNCRIP, FLNC, TPD52L2, GNA12, FHL1, ASPN, APOA4, PLEK, FABP5, TPM1, TPM3, ARF1, H2BC15, LCN2, VTN, ACTN4, CCDC17, NEFL, DPT, ARF4, MYL1, HAGH, CD9, F13A1, TF, VCAN, VIM, RPL5, RPS4X, COX6B1, ALDH1A2, PKM, H1-3, CFHR4, B2M, ARPC1B, MCTP2, SERPINB1, TUBB, RHOA, USP14, H2BC21, MMP3, PF4, C8A, PCOLCE, LTBP2, H2AJ, STOML3, GFUS, SPAG5, HBG2, ITIH1, PCYOX1, EIF4A1, CNN2, DSTN, HDGF, RPS18, RPS12, GYG1, HBM, YWHAG, GYPA, H2BC3, IGLL5, SERPIND1, EIF5A2, PRPH, CLTCL1, YWHAE, CFP, ANPEP, NAP1L1, PPP2R1B, PLG, HMGB2, ITGA2B, H2BC26, COL4A1, LMAN1, LTBP1, KRT1, ENO2, CFHR3, RPS3A, APEH, FBLN1, MYO1F, PGLS, SPARC, MYH6, TAGLN, RHOB, LDHA, HBZ, ACTR1B, TAGLN2, DDT, SLC2A3, CCT6A, TUBA1A, MYL6, F11, CFHR2, GDI2, H2AC12, PLS3, LGALS3, NAPA, GMPR, MYH4, H2AC21, HNRNPM, MAPRE1, H2BC18, AGT, MYH3, PSMD14, ARPC5, CP, NBEAL2, PGLYRP2, APOE, FLNA, GSN, HSP90AA1, HBQ1, EEF1A2, ALDOC, NPM1, GOT2, CFD, PSME2, ALDOB, PSMB4, GRHPR, COL6A2, FNDC1, RABL6, CRYAB, RPS19, SOD1, RHOC, HAPLN3, GNAI2, ERP44, GPI, HBB, APOM, TTR, APOL1, PAK2, EPB41, CFHR1, ATP5F1A, ARPC3, SYNE1, ITGA5, APOC1, TUBB6, AHCY, GAPDHS, MYH1, MYH13, NEFM, C9, LDHAL6A, APOC3, CA1, AZU1, LMNA, MPP1, RDX, RAP1A, ANP32A, GCGR, SSC5D, BGN, KIF5B, CCS, ORM2, RPS10, MYL6B, FKBP1A, CACNA2D3, LRG1, ACTA1, APOH, ITIH2, COL1A2, UROD, SPTBN1, PFAS, ABCE1, RSU1, CAPZA1, ALDH2, TWF2, APCS, FERMT3, GP9, PDLIM1, COL6A1, BLVRB, SERBP1, BANF1, GNB2, MDH2, PYGM, TUBB4B, PGK1, ALDOA, PDCD6IP, AZGP1, ALDH1B1, CASQ1, ENDOD1, LYZ, CPB2, HABP2, H1-1, H2AX, IGFBP3, ANXA4, RPL27A, CFHR5, ACTR2, OSTF1, EIF5A, PPBP, SERPINF2, SH3BGRL3, H2BC17, ARG1, CFL1, DDX5, CTSB, UQCRC1, MFAP2, CAP1, HSPA1L, H2BC1, EEF2, MYH10, C7, SERPINA6, MNDA, RAB7A, HLA-A, EIF1, MMP2, CUTA, SLC2A14, EPX, FMOD, ITGAM, MYH14, RAC1, GNA13, MYL12A, DPYSL2, RPLP1, MYH8, HPR, A2M, KANK2, TCP1, TXN, MYH11, MYO1G, COL2A1, TMPO, LGALS1, GPX3, ALAD, LAMB2, ACTA2, SET, HTT, THBS1, ULK3, SRPX2, DES, ACTBL2, SIRT3, CLIC4, SERPINA1, AHNAK, MANF, PSMB1, PLIN4, ANXA11, C1R, F2, TUBA4A, VCL, MSN, PCMT1, CAPG, CAND1, TMSB4X, EIF6, APOA1, SFN, COL7A1, SEC61A1, DDTL, SNCA, H2AC7, PRDX1, MYL2, FBN2, CLTC, TTN, TPI1, ANGPTL7, C1QC, CAMP, H2AZ1, ARPC2, FGA, ALDH1A3, CD5L, COL12A1, SERPINA4, PADI2, PLS1, POSTN, PAK3, APOD, PKLR, NGEF, PSMD7, ANXA5, TNMD, P4HB, GPX1, PRDX4, PYGB, HNRNPR, H1-2, THBS2, RIMKLB, AMBP, S100A8, RNH1, IFI30, HLA-B, CHD8, FTL, CCT7, ATP5F1B, PCBP4, CRTAC1, C8G, RTN4, RAC3, TPT1, PGLYRP1, CDH13, LDHB, HSPA5, NCF2, MPO, TNC, HPRT1, LOX, ANG, DEFA3, MAP1LC3C, MYH7B, ANP32B, SPTB, PFN1, CANX, RPS2, ERCC1, HINT1, SERPINF1, PEPD, CLIC1, FBLN2, FLOT1, RPSA, FGB, EPB42, LCP1, APOC2, NME1, GYPC, EHD2, CRMP1, ADPGK, MYH9, H2BC11, CD44, MDH1, DBNL, SAA4, TUBB2A, CILP2, PPP2R1A, MYH7, AOC3, ANXA2, APBB3, PITHD1, F12, HNRNPK, CTCFL, SLC25A4, ARHGDIB, CKMT2, PGM2, HNRNPA2B1, CAT, SOD3, RPS5, SERPINC1, GSTO1, CST7, PADI4, ITGB2, ACTC1, IL17D, RPL30, TKT, YWHAZ, SERPINA3, CHCHD2, RAB35, ITIH4, ESD, RNASE3, UQCRH, PARK7, GDI1, G6PD, TUBB4A, CPN2, RPN1, TGFBI, ANGPTL1, MYO7A, SLC4A1, ITGB1, THY1, H2AC1, H1-5, TPP2, NEDD8, THBS3, PPIA, SLC4A3, KIF5C, F13B, CAST, BLVRA, NUCLEOLIN, ADH1B, GLUD1, THBS4, ANXA1, ECM1, TLN1, CLEC3B, CFL2, PRELP, TUBB3, DPYSL3, UGDH, VWF, SERPING1
